Paper: PMC10942345
Source: Rummagene, which extracts columns of genes from supplementary tables. Genes are given as human symbols even where the study used another organism, and not in the table's order.

Column: nihpp-2024.03.05.582637v1.nxml-Table_1-Gene_Name
Genes (5): AHR, CISH, KLRG1, PDCD1, TIGIT
